Source: Rummagene, which extracts columns of genes from supplementary tables. Genes are given as human symbols even where the study used another organism, and not in the table's order.

Genes (5): F2, ATP5PF, F7, F5, F3
Column: v1.xml-Table_1-Formulations; v1.xml-Table_2-Formulations

Paper: PMC5578468
